Paper: PMC7396553
Gene lists read by software from the paper's tables and supplementary files (Rummagene). Names were converted to human gene symbols, whatever the organism studied; row order is not kept.

Column: fgene-11-00782.nxml--Gene
Caption: and valproic acid may affect the expression of KIF20B. The rest are detailed in **Table 4**  Chemicals that may affect the expression of hub genes in pulmonary arterial hypertensionKIF20BSMC2PLK4SPDL1FANCIMIS18BP1CENPUKIF18AASPM
Genes (5): ASPM, CENPU, KIF20B, PLK4, SMC2

Column: fgene-11-00782.nxml--Gene_symbol
Genes (9): ASPM, CENPU, FANCI, KIF18A, KIF20B, MIS18BP1, PLK4, SMC2, SPDL1
